Paper: PMC4935804
Source: Rummagene, which extracts columns of genes from supplementary tables. Genes are given as human symbols even where the study used another organism, and not in the table's order.

Column: ncomms12057-s2.xls-nanostring_data_unprocessed-Gene_Name; ncomms12057-s2.xls-TIT_vs_TTT_vs_TTT_vs_T_T-ID; ncomms12057-s2.xls-TIT_vs_TTT-ID; ncomms12057-s2.xls-TTT_vs_T_T-ID; ncomms12057-s2.xls-I____vs_T-ID; and 1 more
Caption: Supplementary Data 1Gene expression and imaging analysis of pulsatile TNFα and IL-1β stimulation
Genes (68): TNIP1, ATM, CCL7, TNFAIP3, GAPDH, IKBKG, RELB, CCL13, TGFB2, CCL2, LIF, RELA, IL1R1, BCL10, TNFAIP6, VCAM1, SNAPC1, CAP2, CXCL8, SOD2, CXCL1, NFKBIA, CHUK, CCL5, NFKBIB, REL, TRAF2, C3, MALT1, PIM2, TRAF3, MMP1, IL1B, MT2A, CCL4, LTA, XIAP, LCP1, TNIP3, IL6, CLTC, DUSP6, TNF, MMP12, PTGS2, NFKB1, TRAF1, PGK1, TIMP3, MMP3, CXCL5, RIPK1, IKBKB, ICAM1, AMPD3, GADD45B, LTB, TRAF6, NFKBIE, TRAF5, CXCL2, CSF2, NFKB2, EGR1, IRAK1, BCL2, MYB, CXCL6
